Source: Rummagene, which extracts columns of genes from supplementary tables. Genes are given as human symbols even where the study used another organism, and not in the table's order.

Genes (12): NRDC, TMEM258, SRSF2, NELFA, DNM2, CIT, NOP56, ASH1L, LAMB3, PYROXD2, AMH, COL17A1
Column: gkt614.nxml--Transcript
Caption: pri-miRNAs contain a 3′ss, six a 5′ss and eight are evolutionarily conserved among vertebrates (**Table 1**)  Splice site Overlapping miRNAsnon-codingWHSC2COL17A1PYROXD2CITSFRS2PLEKHM1FAMHC20orf166NOP56LAMB3NRD1ASH1Lnon-coding PVT1C11orf10DNM2

Paper: PMC3794580
